Paper: PMC5600194
Source: Rummagene, which extracts columns of genes from supplementary tables. Genes are given as human symbols even where the study used another organism, and not in the table's order.

Column: medscimonit-23-4321.nxml--Subgragh
Caption: pairs (Figure 2). The top 10 proteins for each centrality parameter are listed in **Table 2**  The top 10 proteins for each centrality parameter in the protein-protein interaction networkMAPK14EDN1PLCG1PIK3CDBDNFMAP2K2GNA14MTORPXNAVP
Genes (10): AVP, CCK, EDN1, EDN3, FPR2, GCGR, GNA14, MCHR1, PLCB4, TRIO

Column: medscimonit-23-4321.nxml--Betweenness
Genes (10): ADCY6, AVP, EDN1, FPR2, MAPK14, MCHR1, PIK3CD, PLCB4, PLCG1, TRIO

Column: medscimonit-23-4321.nxml--Unnamed_4
Genes (10): ADCY6, BDNF, CTNNA1, EDN1, MAP2K2, MAPK14, MTOR, PLCG1, POLR2H, PPP2R1A

Column: medscimonit-23-4321.nxml--Unnamed_6
Genes (10): AVP, BDNF, EDN1, GNA14, MAP2K2, MAPK14, MTOR, PIK3CD, PLCG1, PXN
